Paper: PMC9287901
Source: Rummagene, which extracts columns of genes from supplementary tables. Genes are given as human symbols even where the study used another organism, and not in the table's order.

Column: 13023_2022_Article_2430.nxml--Gene_mutation
Caption: variants are inherited and a subdivision is made between syndromic and non-syndromic variants (Table **1**)  Brief overview of common ichthyoses and the underlying gene mutationsFLGSTSABCA12, ALOXE3, ALOX12B, CASP14, CERS3, CYP4F22, LIPN, NIPAL4, PNPLA1, SDR9C7, ST14, SUBLT2B1, TGM1ABCA12TGM1KRT1, KRT10KRT2CDSNSPINK5ALDH3A2DSG1, DSPGJB2, AP1B1
Genes (8): ABCA12, ALDH3A2, SPINK5, FLG, CDSN, KRT2, TGM1, STS
